Source: Rummagene, which extracts columns of genes from supplementary tables. Genes are given as human symbols even where the study used another organism, and not in the table's order.

Genes (11): C12orf57 C7 C2 SUPT20H C5 BBS9 C4A PLAC8 C3 C6 C9
Column: fphar-11-528308.nxml--ID; fphar-11-528308.nxml--Name
Caption: are considered to be the main active components for RPL against lung cancer ( **Table 3**)  Degree of 16 active components analyzed by CytoscapeC18C17C6C2C10C9C20C19C16C14C5C15C13C3C7C8C1C4C11C12

Genes (20): APP TNF SRC CTNNB1 MYC STAT3 IL6 MTOR VEGFA AKT1 MAPK8 CCND1 ESR1 TP53 ERBB2 EGFR HSP90AA1 CASP3 INS ALB
Column: fphar-11-528308.nxml--Symbol
Caption: are considered to be the main active components for RPL against lung cancer ( **Table 3**)  Degree of 16 active components analyzed by CytoscapeC18C17C6C2C10C9C20C19C16C14C5C15C13C3C7C8C1C4C11C12

Paper: PMC7672213
